Paper: PMC7047190
Gene lists read by software from the paper's tables and supplementary files (Rummagene). Names were converted to human gene symbols, whatever the organism studied; row order is not kept.

Column: mmc1.docx-2-Gene
Genes (55): ASCL1 AVPR1A B4GALNT4 CDK5R2 CHRNA1 CHRNA9 COL2A1 CTNND2 DPYSL5 EYA2 FBN2 FGF5 GALNT13 GNG4 GRM4 IGF2 INSM1 IP6K3 ISL1 KCNB2 KIF1A KIF5A KLHL14 MLLT11 MMP12 MMP3 NOL4 NRCAM NRXN1 NXPH4 PCP4 PCSK1 POU3F2 PROX1 PTHLH REEP2 RET RNF150 SCG3 SLC6A15 SLITRK4 SOX11 SPOCK3 ST6GAL2 STRA6 SV2A TAGLN3 TBX18 TMEM74 TMSB15A TNC TUBB2B UGT3A1 ZFHX4 ZMAT4

Column: mmc1.docx-3-Upstream_Regulator
Genes (41): ASCL1 CTNNB1 DACH1 DDX20 EGR2 EHF ELF3 ERBB3 FGFR1 FGFR2 FOXA1 GLI1 HMGB2 JUN KLF2 LHX8 MAP3K1 MAP3K8 MRTFA MTF1 MYOG NEUROD1 NHLH2 NTRK1 PAX1 PAX3 PAX6 PIK3C3 POU4F2 PTF1A RBPJ REST RET SCX SMAD3 SMAD7 SOX2 TAF4B TGFBR2 TLX3 ZNF219
